Paper: PMC6747460
Source: Rummagene, which extracts columns of genes from supplementary tables. Genes are given as human symbols even where the study used another organism, and not in the table's order.

Column: ijms-20-04200.nxml--Sensor_Unit
Caption: TANGO assay [220] requires long time for signal amplification. Detailed information is listed in **Table 8**  GEFIs for neurotransmitters measuringE. coli GltIPf622DRD1DRD4DRD2B1ARB2ARKORMORA2AR5HT2AMT2M3
Genes (7): ADRB1, ADRB2, DRD1, DRD2, DRD4, OPRK1, OPRM1
